Paper: PMC8270686 (part 5 of 6)
Source: Rummagene, which extracts columns of genes from supplementary tables. Genes are given as human symbols even where the study used another organism, and not in the table's order.

Column: Table_12.XLSX-3_III_gen-pattern_III_transient_thyroid_regulator
Caption: genes obtained from comparisons 1, 3, and 4 (intersection 3 on Figure 2 and **Supplementary Table 12**)  Click here for additional data file
Genes (262): MCM6, PRRG3, ATAD2, CASP6, RAD51AP1, TCF24, HS2ST1, PRSS35, CEP57L1, CTSZ, PCDH7, DCBLD2, H2AC15, MAP3K1, FAM111B, RAP2C, B4GALT6, FAM161A, ESYT3, CCDC88A, CNTNAP3B, SKI, CASP2, KNL1, RGS17, KANK4, NPM3, HIP1, CFAP20DC, ZNF367, PLAGL1, CBX3, SUV39H2, MIS18BP1, NASP, ESCO2, CHRNA9, PABPC4L, MEX3D, H2AZ2, CENPN, CXCL12, FZD8, TEAD1, BLACAT1, TPM4, UNC5D, ZNF22, TMA16, TNPO1, TIPE1, PPP1R3B, CNTLN, TIA1, CLCC1, NAP1L1, APELA, STIL, PCDHB13, PLAG1, IFT80, WDHD1, TPR, FANCM, BIVM, UBXN7, CCNB1, TMF1, SMC2, NBPF10, SLC25A21, FAM117B, RFX3, ADAMTS5, ZGRF1, LMNB1, LRRN3, TUSC3, DCAF12L1, SCLT1, NBPF26, E2F8, RDH10, ZNF93, DSC2, FKBP14, ADAMTS18, RBBP4, ZC3HAV1L, DHFR, ZNF738, IGSF1, TSPAN18, GPAM, CENPK, CCDC15, FGF10, UNC5C, GEN1, CPXM1, SSX1, KIF18A, SRPX, CHEK1, CEP55, LPAR4, SLITRK4, ULBP3, SERPINE2, H2AC17, SHC4, CNTN6, GRP, SORCS1, BARD1, SOX7, FAM171B, NSD2, ADAT2, FREM3, ZNF260, EPOR, HAS2, CYP27C1, H2AC13, ERP27, RCOR1, NBPF11, DNMT3A, SMAGP, FREM2, NBPF1, CIP2A, H2AC11, H2AC16, ERI1, MCAM, ZNF681, BFSP1, NUP58, SMARCE1, LOC102724250, MALSU1, ALYREF, NBPF19, SKA1, APOBEC3B, CASK, DDX52, USP1, LLGL1, PRDM11, ADAMTS3, ITGA2, PIWIL1, NBPF9, SPARC, SPAST, PABPC5, DCAF12L2, GXYLT1, NID2, POFUT3, WNT5A, NMU, MYO3A, PXDN, RFC5, PLK4, CCDC127, ST6GAL2, ULBP2, PARPBP, FBXO5, KCTD12, TCAF1, PCDHB2, SMURF2, HAS3, MND1, ADAM12, POSTN, KCTD15, GATA3, GDF10, MYH10, TGIF2, FBXO11, ASPM, HDIP1, FGF12, UNC13C, POGLUT3, NES, TTC39A, MAGOH, PBRM1, CENPL, GNB4, TMTC3, ZNF850, TSHZ2, ZNF551, ST6GALNAC3, RASSF8, DSN1, F2RL2, RALA, GCM2, ZNF326, SIKE1, COQ2, NBPF14, SLC10A4, IGF2BP3, WDR76, ARHGEF19, SRSF12, SFRP1, SKIDA1, SESN3, BPHL, SGO2, APLNR, LSM14B, RCN2, PBX2, ZNF883, GINS3, DEPDC1, RLN2, APAF1, RFC2, NTS, BRCA2, AGPAT5, IFT22, SPATS2, MNS1, SULT1C4, PIEZO2, MAD2L1, FBXL13, SSBP2, ZBTB34, NPFFR2, PCDH20, NBPF15, H2AC12, IPO9, RHOJ, ZKSCAN1, RHNO1, ZNF492, MCM10, ETV1, ARHGAP11A, BRCC3, CDC6, ZNF99, SUSD5, SAC3D1

Column: Table_12.XLSX-3_IV_gen-pattern_IV_thyroid_maturation_factor-like
Caption: genes obtained from comparisons 1, 3, and 4 (intersection 3 on Figure 2 and **Supplementary Table 12**)  Click here for additional data file
Genes (166): USP54, IDO2, NPM2, MIOX, ZNF10, RAG2, ANXA1, LIPI, ZNF185, RGS8, EFHC2, OPA1, RPL17, ZNF791, NUP88, FBXL16, CCDC80, ECRG4, HSD17B4, DISP1, PCOLCE2, ZMAT1, DAPL1, AK8, XPC, COLEC11, MRPL32, OCA2, ZNF460, ID1, FCHO2, ZNF880, WSCD2, CLIC6, HHIPL2, CFAP43, NUAK2, IFI44L, ACSS3, FOXQ1, FARP1, WAC, RBM19, ZNF582, SLIT3, CCNL1, TIGD6, CHD2, HK1, CISH, ZMAT4, SGCD, BRAF, KCNK15, NPY5R, CD40LG, MARCHF1, SHISA2, DOCK11, SPMIP8, CCDC191, CCN1, NALF2, LARP7, ANKRD20A1, FAM81B, TSG101, CEP43, KLRG2, LURAP1, COX7C, ZNF248, GPR132, PDGFD, EIF2B2, SYF2, TCEAL2, CDH16, ATG14, RADX, TTC23L, ANXA9, LRRC15, KCNK2, UTRN, ZMYND8, CEP95, SRP14, STK32A, DIRAS3, CDR2, CYP24A1, SYNDIG1, RPL17-C18orf32, PRAG1, TMEM132B, POU2F3, DLG2, IGSF22, TNFRSF11B, TXNDC17, PPA1, SHOC2, CORO6, LCN10, HSPBAP1, HBP1, GPR4, OMD, SLC25A15, MORF4L2, ADGRF1, CCNH, IFIT5, TSC22D1, TMEM39A, APOLD1, DZANK1, PDE10A, MON2, DGKI, EIPR1, NPY1R, LRP1B, ADGRL2, PRKX, ANO5, FBXO7, CRTAC1, ZBED11, STC1, HSPA12A, BBS9, CCN2, SLC5A5, DRC3, OR5H1, SCARA5, CCNC, BMP2, SERTM1, ZNF24, INPP5J, ID3, CCDC50, ZNF383, CEP120, KLHL9, RBBP9, NSMCE1, DIRAS2, HEBP1, DIO1, DDX43, AGTR1, WDFY3, PLN, CRYGN, UBA6, C18orf32, ZNF750, IFTAP, LRP8, ABTB3, FCRL4, FGD6

Column: Table_14.XLSX-Table_B_GO_comp_2_AT_AM-newATAM_down1976
Caption: as ZBED2. GO analysis of full lists of differentially expressed genes is presented in **Supplementary Table 14**  Click here for additional data file
Genes (1818): STX16, C9orf152, USP9X, PPP1R3C, PFKL, CPSF1, LRP1, STAC, PLPPR1, CELF2, MELK, CFTR, ADCY5, ZNF333, LRRC10B, ENPP6, TBC1D10B, THRA, MYRF, TRIP10, GPSM2, FRMD4A, PCYT1B, ADA, GINS1, LGR5, DNAJA4, GID4, USP21, PYCR2, GPR146, CYP4F3, TRIM62, ADAMTS8, TDP1, VARS1, THOC5, CABYR, RPRM, SST, AP1G2, TMC5, FAM234A, PATL1, AKIRIN2, PCIF1, CYP2E1, ACSL5, RBM6, MAP7D2, NSD1, CCBE1, CARM1, SNRPB, FASN, ARHGAP1, ARHGAP9, GPI, MT-ND2, ALAD, WIF1, GP2, SCAMP5, DEFA1B, VPS37A, PRSS12, NPIPB5, TAF6, ERBB3, SLC7A8, ELL, ADARB1, WT1, FOSL2, FNDC4, ADAMTS10, CDA, CYP4F12, GLRB, SEPTIN9, DHRS11, FAIM2, TRIP13, RASL10B, CELF5, TMEM52, FBXO32, NCSTN, PCDHGA5, TRIO, TRIM13, FOXJ3, CPLX1, SAMD4B, TAFA5, CIMAP1B, OLFM1, UQCRC1, TMEM259, PPP1R1A, INSIG1, BCL2L1, FARSA, PTPRF, SMG9, SAA2-SAA4, TBC1D3F, TBC1D30, CNOT12, PLEKHA6, GNG4, PRELP, KIF5A, TMEM35A, C11orf96, BTG1, SRRT, SLC6A1, LSAMP, SLC2A5, ALOX5AP, F2RL2, GGNBP2, CITED4, ACTL6B, UGT1A3, SOD2, GRTP1, NRSN2, SLC25A37, DACT3, RRM2, ASB2, ELMOD1, ACAP1, ANPEP, MAP2K6, CDKN3, TYRO3, LPP, FAM78A, GMDS, TBC1D3E, AQP7, GPC1, WDFY2, ROGDI, SSBP3, GET3, SIRT2, HEPACAM2, PRRC2A, TOP6BL, BMAL2, FAM107B, PMF1, FARP2, MEX3A, APCDD1, IKBKB, CAMK2G, PPP1R1B, LRRFIP2, ITIH4, ST6GAL1, CENPT, ZDHHC9, ENHO, H3C8, SLC1A6, PRKAR1B, FAM222B, GABRP, GP1BB, PIP5K1A, CTPS1, RAB5C, FITM1, IRX5, NOTCH3, YPEL4, TPSB2, DENND2A, EFNA3, CTSD, MPO, ACAP3, NAPA, HSPD1, MTHFD2, PODXL2, NFATC2IP, EIF1AY, B3GALNT2, CTSA, CLPTM1, PPT2, INO80B, HNRNPUL1, TRIM73, PCDHGC5, STX5, MAPRE3, AP2A2, BAIAP2, DAAM2, KCNH2, STXBP2, GLDN, PGAP6, ACSS2, BAP1, MAD1L1, PDLIM2, KIFC2, SP5, VIL1, SH3GL1, ARRB2, ELFN2, FOXM1, C2CD2L, LDLRAD3, PIK3AP1, SLC9B2, HMGCS2, TTC9C, CDC20, RAB3A, AOC1, CDT1, INS-IGF2, GDI1, PRR15, MRPL4, TMEM70, MUC4, GALNT2, PHLPP1, ALDOC, PRXL2B, LIPE, KCTD13, EPB41, RPA4, TBC1D3C, TNRC6B, FRMD5, VAV1, F7, SEPTIN6, SBNO2, CHURC1-FNTB, TMEM176A, IGSF21, MAP3K14, JUP, ENC1, GFOD1, NPTX2, EPHA7, RHOH, CSGALNACT2, CDCA7, NPIPB3, CACNA1G, FOLH1, ZCCHC24, ETV6, PDAP1, CD5L, CLN8, FYN, DNER, NPIPB6, RBM33, BIRC5, PLEKHM2, KCTD20, CYFIP2, ITGA7, ADAM19, CALY, RPS27, ZNF160, EMP3, H2AX, TBC1D3I, ATP6V0A1, STMN2, PPP2R2C, CEL, CFL1, SLC1A5, TOP3A, MUC5B, THTPA, APLP1, TPP1, RHBDD2, NTNG1, PPP1R14A, MICB, ZNF592, PYCR1, CBFA2T3, CFC1B, KCNJ3, MME, RASL12, KLHL29, RANBP3, S1PR5, TIAM1, LRSAM1, CKS2, IRAG1, MFGE8, MAMLD1, AKT1S1, OS9, IL32, QKI, GCNT2, COXFA4L2, CD79A, PPP1R16B, CST3, NR1H2, C1orf226, C1QA, LGALS3, PTPRH, AHNAK2, CBLN2, CENPB, MYO18A, DAB2IP, TPPP3, CYP2C9, PRIMA1, NPC1, WTAP, NCAPH, MICU1, PEA15, TF, FUT3, CAPN8, VEGFD, ACTB, SFRP1, GAPDH, MSRB1, PRKCSH, C1orf21, SPTAN1, SLC22A4, HUNK, SIDT1, PRSS3, ZNF207, RNF175, FABP3, NRTN, HPSE2, FOXA3, PIN1, TMEM158, SMDT1, CCR10, REPS2, MYOM2, ACHE, MAFK, KRABD2, RNF123, NCALD, SCAF1, GAB2, MTMR11, CHI3L1, PCDHGC4, DACH1, PRODH, KCNMB1, STAG3, ANAPC2, HMBOX1, GTF3C2, THBS4, PTPN7, RGMA, PIPOX, PIK3CD, MYO1F, SYNPO, TADA3, IGFBP2, PIP5K1C, TMEM132C, AKT1, FOXO3B, TUBA4A, CPTP, ALPK2, FKBP8, CUX1, SRPRA, ATP2A3, PAK4, C1QB, GRAMD1A, ACP5, RNF126, ATCAY, FUT6, ILRUN, ATP1A2, SEPTIN1, ATXN2L, DAZAP2, FGF9, DAPK3, CLGN, PFN1, SMIM24, ANKRD39, TYRP1, MTCL1, CD4, ATP2B2, DCAF15, GNAL, PLCD1, CAPNS1, MBNL2, LAD1, ERI3, TCP11L1, FXYD5, RNASE1, PCDHGA8, ANK1, PKP2, ATP1B2, P4HB, NEFL, STRIP2, PTPN14, ITPKB, HGS, UBE3B, DOHH, GAS2L3, CDC42EP5, H3C2, SLC1A2, H2AC7, CSNK2B, PLA2G2A, SNORC, ILK, KCNAB2, CAPZB, ADORA3, CXCL1, GRIA1, NPAS2, TSC2, HMG20B, FOXRED2, ZFP36L1, NDRG2, CEACAM6, SAA2, GPD1, ARAF, SNAP23, PEX14, CIZ1, LRRC3B, CIDEB, SASH3, FUS, CDH4, FAM171A1, FLNA, FOLR1, RHOB, CREB3L1, DEFA3, UBTF, SYMPK, GRIK5, FCMR, MOB3A, AGAP3, RUNX3, G3BP1, ADD1, ATG13, TAF15, VAMP2, SDR16C5, TLN1, BEGAIN, FBXL20, SLC26A6, L1CAM, SURF4, NTRK3, SMYD5, PLP2, GSTM4, BLOC1S1, NUCB1, SETD5, RAB37, CLEC4G, KHDC4, VCPKMT, FADS3, NFIX, RDH5, NPDC1, GAREM1, MCOLN1, ERAL1, SLC5A1, TUBB2B, CLASP1, TBC1D3H, RREB1, NREP, HES6, CNOT1, FBXO41, RYR1, MAP1LC3A, SEL1L2, PAQR8, OAF, SORL1, MDM4, SEZ6L2, MINK1, HCK, WNK2, PROK2, IGF2, SPOCK2, ANKRD23, NUP153, NAMPT, SMAP2, DGKZ, DNAJC12, S100P, EEF1A2, CSNK1D, CLIP3, CIB2, PLPP4, FCER1G, MYO1G, FNBP1, SPTBN2, PPP4C, THADA, RASGRP2, FAM219A, CYP27A1, UBL7, ZBTB18, ACTC1, BEST1, CRYM, PARVB, C2, ACSBG1, DEFB1, ST6GALNAC4, VSTM2L, LY9, CACTIN, PDZRN3, AMPH, MMP2, FAR2, EPHB3, DPYSL3, EPG5, UBE2S, TCF15, TUBG1, BCAS1, TINCR, PDE4D, RAB35, RIPOR2, IRX1, ADAMTSL4, KRT17, LARGE1, TMEM97, TRIM29, DKK3, AGT, PLPPR2, PGM5, FXYD2, ACTG2, LCN2, PAX6, NTN1, AP2S1, ANKH, COL6A1, CD37, APBB1IP, MAP2K2, ATP6V0C, CDR2L, PITPNC1, STARD10, PRKAG2, HSPB8, DBNDD2, NRXN1, ARSL, WSB1, CDCA8, AKAP19, KDM5D, RASA4, PDPN, ARHGEF37, FBXO17, SNAPC2, CLDN15, TNFRSF25, ANKRD13D, INSYN1, IL1R2, KCNN2, SV2B, PTPN5, PRLR, CCDC69, ROBO2, UGT1A5, PAQR6, JPH4, EPS15L1, ST3GAL4, CDS2, UGT1A7, CERCAM, PLAUR, TFDP2, ACO2, UPK1B, SLC15A2, DCTN2, UNC13A, IRF5, ABCF2, DNM2, EEF2K, POMZP3, FGF14, GNG2, H2AC19, PENK, CYP3A5, PDZK1IP1, DNAJB1, ALG12, UHRF1, HSPB6, PTGDS, AGO2, ABR, LRRC37A3, R3HDM4, KLHL13, SPDYE2, PTPN18, GGT6, SLC52A3, CIAPIN1, C14orf132, GAL3ST1, HMGA1, SIN3B, NRXN3, BCL11A, DDX39A, TMEM176B, RIN3, COL5A1, CNTNAP2, NXPE3, PRRT2, EFNB3, LAT2, IL17RB, KLK11, VCL, LY6E, FXYD6-FXYD2, SCARB1, CENPF, CCNA2, GRK6, DLGAP4, AKR1B10, SLCO2B1, DGKQ, TRNP1, KCNS1, PACSIN2, SLC6A8, TMEM214, ALDH1L1, STIP1, NPTX1, ANXA13, SMIM14, BST2, SLC20A1, SPC24, LARP4B, ZNF362, UCK2, FN1, ADM, ACOT7, GRB10, GLT1D1, LRRFIP1, TM4SF5, CENPV, DUSP4, FKBP1A, NOC2L, TP53, PCDHGA11, CSF1R, CAPN15, SEPTIN12, MICAL1, RNF157, H3C1, ZNF609, PDE4DIP, PAQR5, YPEL3, TAGLN, CORO2A, DGAT1, SIAH2, CCDC88C, PNPLA3, PITX1, KMT2B, ADCY8, HIP1R, CHL1, BTBD2, PCDHGB4, P2RX1, RAPGEFL1, HPR, CCK, NTM, FLOT2, CBFA2T2, NINJ2, IQSEC3, TOGARAM2, RHOG, RPUSD3, CTSG, SNRNP200, PRC1, RAC2, COCH, PIP4K2B, MRAP2, SEC61A2, BTK, STAT5B, PAG1, DLX2, SH3GLB2, ANGPTL2, PDK2, METTL16, ABCD1, DNAJB5, DEPP1, HBA1, LPCAT4, PDLIM7, FAM222A, TRIR, DCTN1, KRAS, SLC22A3, YIF1B, TFG, LGALS9, ARHGEF2, WDR1, SC5D, MYOCD, LURAP1L, LTBP1, MNX1, FJX1, PCBD1, CYP4F2, PCDHGC3, PLEKHO1, NPIPB8, ELAVL4, CDC42EP1, RANGAP1, RGS11, PARVG, NUMA1, BRD3, CSDC2, ARF3, CTNNA2, HIF1AN, G6PC3, SAMD1, BCL2L13, LGI1, CADM4, SYT11, CIT, SLC1A4, NRG2, BRSK1, TMEM63A, CANT1, MRPS15, MCM3AP, IL1A, GPHRB, NEK6, KLHL21, SCRG1, FUT2, RUSF1, EFNA2, PCDHGB6, HBA2, CNTN2, MEIS1, GPX2, USP2, CYP2J2, CDK16, UBA1, OGA, IGFBP4, PCGF2, MAOB, SLC37A4, RNF24, FNTB, MAST2, RGS7, KATNB1, SLC4A7, BAZ2A, NSD2, IL18BP, SMOX, ZNF317, S100A12, XKR4, HSPB1, ADH6, WNT5B, ABO, PLIN1, CLMP, CAMSAP1, RTL8C, PHYHIP, KLC4, MLXIPL, PPARGC1B, GJC1, MRPL38, BRF1, KCNQ4, CR1L, PAXX, SAA1, RGMB, MAZ, KCNC3, UQCC1, CDK5R1, WFDC1, COPE, PTMS, MAPK1, HNF4G, KDM6B, SIGLEC5, RALGDS, TOX3, LARP1, FBRS, SGCA, UGT1A8, MAP4, GPBP1L1, OLFM4, FXYD1, LRG1, POLDIP3, ANXA6, PCDHGA9, HNRNPC, PPM1K, STRN4, PLXNB3, PCDHGA6, RBM14, PIGR, NSG2, CD300A, SNRPA1, SUZ12, HIPK1, NTMT1, PCDHGB1, DENND1C, GYS1, PPP2R1A, RASSF5, CENPM, COQ8A, MAF1, GNG3, ARHGAP26, ALG3, NAPB, PDE4A, S100A11, ACTN1, NID1, ARL4C, SV2C, B4GALT5, KIAA0513, SUN2, H3C10, CPA3, HID1, GALNT15, HOXB2, GSTM2, RIN2, MEF2D, TSC22D4, FAT3, AQP3, CELF1, YIPF3, CS, EMILIN1, MICAL2, DMXL2, GNL3L, ALDH1A3, VAC14, CMIP, STEAP3, TBC1D7, ADGRL3, BOLA2, C1QC, PCDHGA7, CSK, ANKRD13B, FADS2, SNRK, SELENOW, PHYHIPL, ACTN2, PTPRO, TRMT1, TNC, PNPLA6, TMTC1, FRK, PDE3B, KCND3, RASGRF1, PCDHGB7, KIRREL3, ADA2, SRGAP2C, NEURL3, PKM, TGFB1, SPSB1, MAPRE2, H3C3, ATP1A3, MKNK1, HSPB7, KLK10, RAB33A, CYP2S1, CCR1, EGLN3, SMPD3, CABP1, SUPT6H, RAP1GDS1, GMPR, FMO5, CLUH, DECR2, PDXP, BBC3, GDA, CMTM5, ANLN, SRD5A1, SOX13, JPH2, STING1, SRGAP2, CDK18, RNF144A, SP110, SCHIP1, ITLN1, DUSP3, CAPN5, CD99L2, NEFH, TRAPPC1, CPEB2, CCND3, ACTN4, S100A9, HMOX1, SAMD4A, CPT1C, KCNIP2, PACS2, POLDIP2, MACF1, SMURF1, PADI2, TERF2, KIF21B, ALPL, TCF7, HSD17B2, ELMO2, AP2A1, EZH2, RSKR, REC8, PIP4K2A, SLC23A1, RNF19B, GLS, PPP1R11, RBM38, PRKAR2B, GABBR1, HECTD3, H3C4, KCNB1, CACNA1C, APOD, DMWD, FGFR1, AUTS2, PTPRZ1, SMARCB1, SLC39A13, JAM3, SERPINA1, CHFR, GPR37, WNK1, NMT2, MZB1, APOBEC2, GTF3A, VSIR, PFKFB3, PSMF1, C2orf72, ARID1A, DNA2, INPP5D, IDH3G, SUSD4, MMP7, ZHX2, BBLN, ATG9A, LY86, SLC4A2, FRRS1L, RAB11FIP3, SMTN, HCAR3, AGR2, MARCKS, AZGP1, UGCG, GLYR1, LRRTM2, CALM3, PHACTR3, MBD6, EMX2, TMEM200C, HS3ST4, ZC3H12A, BHLHE40, NT5DC2, GRINA, PRAF2, RAB4B, RNGTT, ELF3, TBC1D2B, ARPIN, YBX2, CPNE5, PCDHGA12, MARK2, SET, KLHDC8A, RNFT1, SERP2, PITPNM2, SATB1, CH25H, TECR, HOXA5, COPA, FAM168B, TMEM255A, PTCHD1, ZYX, PPIF, MLLT11, LAPTM5, CAMK2N1, PIGG, PLK1, KIF20A, PDIA2, TBC1D3K, RIPOR3, FBXL6, APBB1, DPYS, TBC1D17, NDE1, PLEC, CD74, RYR3, GNAO1, ATG4B, DST, PAQR9, DCAF8, VXN, TRIM28, SHISA6, CHST9, SERPINA3, ITGB1BP2, H6PD, BANF1, ZNF264, AK4, RAD23A, GIGYF1, KDM2A, RACGAP1, CAPN3, GPT2, CCL15, FOXO3, NTNG2, LSM11, SNX27, PCDH20, MAPT, EHD1, EEPD1, GAP43, PALM, KIF18B, ABCA5, DUSP26, LRRC37A, AGFG2, FASTKD4, MARK3, PPP1R16A, H3C12, REEP1, UGT1A10, PIK3C2B, TMEM130, SESN2, CYP46A1, SORT1, CADPS, ERLN, TMC6, WASF1, FABP6, LYPD6B, NPIPB4, NUP210, MAP6D1, CA8, SPINK1, FMNL1, CHRNA3, SOX8, ASPHD1, SHMT2, RAB40C, CXCL6, DMRT2, E2F4, ACKR1, TCF21, ARHGAP23, MOGAT2, PRR14, CDX2, ZNF652, DGKA, SMN1, HELLS, SEZ6, G0S2, CALML4, H2AC25, SLC19A3, DMBT1, DDX39B, ITGA5, KRT23, RAPGEF2, NFATC3, MAP4K4, SYNPO2, KANK4, TMEM143, SCN1B, GAS7, IDH2, FGFR2, GHDC, GNG7, DENND4B, PREX1, DHCR7, CDK11B, PCSK2, PCSK6, LYNX1, SERPINB5, C5AR1, SLC36A1, CUL4A, MAP2K7, TOX4, DDX42, TCF7L2, DHPS, TMEM163, PCDHGA4, MAST3, SEC14L5, FAM149A, NPIPA5, TPSAB1, TMEM238L, SOX2, CD99, PELI1, SHB, CDCA3, MDGA1, BAMBI, CORO1C, SH3BGRL3, MYORG, EMILIN3, GATA4, SACK1D, PPP1CB, INAVA, LRP5, ZIC1, LAMB3, SSTR1, DMTN, SRM, MYEF2, LMF1, CDK11A, ASTN2, ARHGDIA, EHMT1, CEMIP, CNTNAP1, ZCCHC14, BSG, CALM1, UBE2T, PLIN4, PSAT1, PLSCR3, HOXA7, PRUNE2, NUDT2, SPRYD7, SMCHD1, ASPHD2, PCGF1, SLC44A4, SLC51B, SMTNL2, NDRG4, ATP13A2, MARCHF8, ABTB1, PPP2R5B, EDN1, MKI67, TPCN2, DNAJC11, SNAP25, SORBS3, ACTR1A, MLF2, NSG1, WWP2, TRAPPC10, STYK1, CYRIB, ACSL4, GOLT1A, KPNA6, TUSC3, KMT2D, PIP5K1B, MLC1, ANKRD35, AK2, XPNPEP3, ASRGL1, CLC, TBC1D3, PSMB7, ST6GALNAC5, WIZ, AGAP4, MBP, JARID2, ADORA2B, CCL11, LGALS4, IBTK, ASTN1, NGEF, CNN1, COMT, PYGM, TLCD3B, ZEB2, ZFPM1, PPP1R12B, TBC1D3G, MTUS1, MUC20, ZNF275, RBP4, DEDD, ISYNA1, SLC60A2, FGFR3, MAPK8IP3, S100B, GPRC5B, IRF3, MAVS, NHSL1, LSP1, NFS1, HSPA2, CEP68, MED24, TTC7B, ELN, FBXW5, VSNL1, HNF1B, FHL3, EGFL8, ZNF672, E2F8, KCNJ4, NKD1, SYNJ2, RASSF3, TMEM63B, CA10, IBA57, UBE2C, DEFA1, PCBP4, SPAG4, HMGCS1, FAM131B, ELAPOR1, RAMP1, RNF213, KAZN, MYL9, KPNA4, LGALS8, GSTM1, NPL, PKN1, PGCKA1, SORBS1, SREBF2, TNFAIP2, PLA2G12B, COLGALT1, TTC39C, UGT1A6, KCNJ2, DIRAS1, PCGF3, UBR4, TNS1, DNM1, GLRX, REPIN1, KHK, PCDHGB3, MPST, PRB1, KCNMA1, FPR1, UGT1A4, PLTP, PIGZ, PTPA, MID1IP1, ACACB, ARF1, HAPLN4, SF3B4, ZER1, SYN2, TTYH1, KIAA0930, OTUB1, SPATC1L, GALNT16, TMEM131L, CCDC124, MISP, PTP4A3, CTNND1, TPM3, SEMA6A, KIF1B, CALB2, RHOBTB3, CYP3A4, ART3, APOE, ATAT1, GRK2, RUSC1, IZUMO4, NHERF1, PCMTD2, H2BC11, MTFR2, GUCA2A, SAPCD1, PDZD4, GNAI2, IGSF11, HOXA9, VSIG10L, CCDC136, LRRC4B, SHC1, ARHGEF1, FADS1, HIF3A, SRGAP2B, RTN2, SLC16A1, STBD1, PRSS2, NPTXR, PPP1R9B, H3C7, SDK1, GPC6, COL6A2, TTC9B, COL1A1, PLPP7, PNPLA2, PCK1, MORN5, AP1M1, LMNB1, ALDOB, DCXR, ARPC3, GFAP, PC, LAMP1, BAG6, KCNK6, UBE2G1, PSME3, CHST6, METTL9, MAPK1IP1L, IQCJ-SCHIP1, FGF1, VTI1A, FAM47E-STBD1, DHRS2, CA2, SEL1L3, BCL9L, CRACD, OLFML3, NPR2, AQP1, DMPK, LSS, LDLR, UBE3C, ADISSP, CDC42, ABCC5, SLC29A1, HPCAL1, CNOT3, FXYD3, SLC38A3, PCSK1N, CACNB2, GPSM1, NNAT, PPP1R18, GPLD1, PCDHGB5, CYP1A1, ITGB4, G6PD, PACSIN1, KIF1A, MRGPRF, TYMS, DLGAP5, LRRC4, EPN1, PCDHGA2, WBP2, DDA1, AURKB, NUSAP1, PCP4L1, CFDP1, MT-ATP6, SLC8A1, CDKN2D, GNA13, CLDN11, TRMT2B, DPF3, MTMR1, ORMDL3, ITGB2, JAK3, GPS2, AAAS, JPT1, GTSF1, PSD2, EVI5L, SCD, PI3, GTPBP2, NEFM, FLNC, CYB5R3, LOXL2, POLR2E, MTSS1, STUM, ADORA1, ZXDC, GPSM3, DDX11, GRIA3, IFFO1, ATP11B, RBM42, DOK3, ARRB1, TUBB2A, IGSF8, CFP, CD177, STIM1, ST6GALNAC1, OGDH, DIAPH3, TPX2, PLXDC1, PEG10, VPS8, SFN, TRHDE, STK4, MUC13, METTL8, TGM2, PSMG4, ELK1, FIZ1, DDIT4, TMEM200B, B3GNT7, CDK19, SRGAP3, TEX11, TK1, BCL6, VCAN, LPIN1, NECTIN2, C12orf75, IGK, UBAP2L, SOX15, IFITM10, DHCR24, CRTC3, ACTA2, SIRPA, CC2D1A, ECM1, H2AC18, ROR1, SLC45A3, SUFU, AP2M1, PLD3, ANKRD9, C6orf136, CD3E, ABHD18, SLC16A7, B3GAT2, PRRC2B, RAB3B, HAMP, ILDR2, GNA15, INPP5A, YWHAE, ANKRD2, MISP3, IL17RD, YIPF2, PKDCC, TUBB4A, BID, ALOX5, EIF3C, P2RX5, AUNIP, ADD2, RBM5, RNF125, TMEM121B, LY6G5B, CCRL2, GSDMB, SHISAL1, CLIC4, ABHD2, PPP2R3C, UBR2, ALDH3A1, CDYL2, DHRS9, JUND, ELF4, CLIP2, CXCL17, RCE1, SLC51A, PRKAB1, MGLL, MVD, PDXDC1, SYNGR2, CALCOCO1, RASA4B, POLR3E, RNF41, USP32, RAMP2, LY6G5C, PLCXD1, SLC6A16, R3HDM1, MCM4, CHP2, KLHDC3, MAPKAPK2, TBC1D3L, MTCL2, RASSF2, TMPRSS4, SERINC2, PCDHGA3, ATG16L1, SMG1, BRINP1, YWHAG, BMPR1B, GSTA2, EXOC4, SLC7A5, CALM2, RALYL, PPP5C, GAL3ST4, UCP2, SEC61A1, SLC4A5, TNFRSF21, MAD2L2, CXCL16, TUBA1A, ZNF385B, ENTPD5, GGH, ZNF296, AVL9, PKD1, EPHX1, ARHGEF7, SLC25A18, CLDN10, HP, TNFAIP6, TST, TM9SF4, UGT1A9, IL2RG, GREM2, ZNF787, NR1D1, HOXA10, PCDHGB2, EIF4EBP1, SLCO4A1, APPL2, SSTR2, RBFOX1, RASAL3, ATP10B, PDK3, CHST11, CASTOR2, CRMP1, CNTROB, DPYSL4, SYNRG, CLASP2, BEND4

Column: Table_14.XLSX-Table_C_GO_comp_4_ET_EM-Table_GO_ETEM_down_1632
Caption: as ZBED2. GO analysis of full lists of differentially expressed genes is presented in **Supplementary Table 14**  Click here for additional data file
Genes (1478): HAPLN1, FOXP1, PCDHGC3, SLITRK6, FYN, PRODH2, EMP3, NCOA1, ADAMTS10, KIF5C, CYB5R3, TFG, RSKR, RGMA, CCDC3, PGM2L1, KLB, BRSK2, TMEM151B, PCDHGB1, GBX2, ZNF536, FOXA3, TGFB1, MEF2D, KLC4, CDC42, APOC2, ANKRD10, FGG, APCDD1, KDM6B, IRX2, CDC42BPA, HOXB7, NEXMIF, RPS27L, CAMSAP1, CDH4, RASL10B, TLCD3B, EGFL8, CELF5, EPS15L1, NKAIN1, CRYBA1, NKAIN3, GATA1, WNK2, OSBP2, ITIH2, C3, PPP2R1A, NSG1, INHBA, QKI, GALNT5, MSMO1, ITGA5, CR1L, RRAD, ECM1, FGFR1, EBF2, PDLIM4, H3-3A, GOLGA4, TRPS1, PCDHGA11, TAGLN3, BCAT1, PCOLCE, WIF1, MBOAT2, H2BC21, ARHGEF7, GPSM2, NSG2, WTAP, MYH6, FXYD7, HOXB9, PITX2, ARL4C, UBE2Z, NCS1, PDGFRA, SLC26A6, LMF1, GADD45B, CA2, NCAM1, HOXD11, PAX6, USP9X, PCGF2, APOA1, RAB3GAP2, COL9A1, ELN, MT1E, LRRTM2, AP2M1, ATP8A2, YBEY, DMWD, CHD8, SP5, SERPINA10, ZIC1, ZIC3, EPHA7, CLASP2, SV2C, LSS, GFI1B, CPS1, OLIG3, NHLH2, POU4F1, NPAS3, USP24, HP1BP3, UCHL1, MIS18A, TOX3, TAFA5, CUL7, ACTC1, INO80B, HMGCS1, HCN3, PKM, MED12L, TSPAN11, SMARCB1, XKR6, SERTAD4, SLC7A5, MAPK8IP2, PIK3R3, COL26A1, ZNF462, GBGT1, SRGAP1, CHL1, FZD3, CLIP3, PNPLA3, DDX3Y, CCDC177, ZEB1, RFLNA, CORIN, SCUBE1, COL3A1, MARCKS, C5, NLGN2, MKX, SRSF4, FOLR1, NAMPT, FIBIN, CRYGC, SSC5D, PRPH, IRX5, SLC1A6, SLCO5A1, PLPPR2, FGB, AZIN1, NKTR, ROR1, C4BPB, ZNF609, ENC1, ACVR2B, KIRREL2, HYAL1, NEUROD6, SEBOX, PHF21B, F2, TM4SF4, PCNX4, SIX1, SLC6A20, PRRX2, CLSTN2, SIX3, EDN1, RMND5B, ZFHX3, FOXC2, GRIA1, SLC38A3, MEIS1, CELF4, PLK1, LDLR, KMT2A, LHX1, ADH1A, ATP1A3, BTF3L4, CBL, MATN4, UNC13A, MT1M, TPM1, KIF5A, RGMB, DCT, SLC4A8, ZFHX4, AMER2, PPP1R9A, GPSM3, SERPINA5, ADH6, ITGA11, RPS27, PTPN5, GJB2, PSME3, PANX3, BCL11A, PPP1R1A, MAP4K4, ATP2A2, MT1G, PAK3, KMT2D, CASTOR2, MAOB, GAP43, BNC2, IGFBP4, LRRFIP2, SLC30A10, GSTM2, MAB21L1, KIF23, TFRC, VAMP2, ARID3B, LRCH4, SULT2A1, FADS1, SCN2A, MTTP, TNPO2, EPHA5, COL24A1, PNPLA6, SLC4A2, RPS4Y1, ARF3, COL9A3, TSHZ3, KLHL28, CPB2, AP1M1, PCDHGB2, DUSP9, C2orf72, ALX1, TMCO6, ZBTB20, PTPRO, TUBB3, CNIH2, IGF2BP1, PKNOX2, TMEM131L, SINHCAF, HSD17B2, TFAP2B, TMEM97, FABP1, COL9A2, LHX9, REEP1, PSMB7, KCNK10, HMX1, SOST, TUG1, ADGRD2, ZNF683, SBK1, NBEAL1, PELI1, TMEM259, CLIP2, NOP53, CLU, ESS2, PAX2, FSD1, SCD5, SPSB4, AAAS, CHD3, ALCAM, KCTD13, CNTNAP2, DDX54, TBX5, CAV2, SLC35D4, DPF3, ARSL, SPINK1, DPYSL2, EVI5L, MKI67, HOXD10, PCMTD2, CYP4F12, TP53, SPATS2L, CRYBB1, ORM2, ZNF548, DDX11, MACROH2A1, PDK3, NPPA, KLHDC3, C2, NEFL, TENT2, SEPTIN3, USP34, COPG2, PCDH10, ZYX, EPHX1, APOA2, CDH6, GIGYF1, SLC37A2, ATF3, COL11A2, BHLHE22, EMX2, CNN2, SREBF2, PTBP1, ZNF775, SLC6A15, CA14, HOXC10, TRIM71, TTYH1, CDK14, CTNND2, SLC4A1, GSTA2, SOX3, NFE2, ISYNA1, COPA, FOXO3, MID1IP1, DOCK4, HOXA9, PPM1E, TNIK, AK4, RASAL2, GPR173, DLX5, ASXL1, CGB8, ALDH6A1, TMEM132C, ZNF493, ATAD2B, ROCK1, VMP1, ARHGAP33, CREB5, VSTM2L, LIMD2, MAPT, SCNN1A, RPLP2, DCAF15, FGF14, NUAK1, ARID5B, SMARCC2, SET, APPL2, SORBS3, FGA, RAVER1, SMARCD1, TMEFF2, SCAPER, PSMB4, DHCR7, PTPRS, AHSG, FKBP3, FAM222B, MORN1, PDZK1, DPYSL5, MVD, COCH, RPL38, PTPN14, TPBG, CPN1, PBXIP1, LTK, SLC2A14, F5, ASIC4, PTPRZ1, MSX2, BTBD2, TFAP2A, TNRC18, NPIPA5, INSIG1, RALYL, HBM, PCDHGB7, FGFBP2, PDE4B, ZIC2, PARD6A, RBFOX1, DLX2, SPTAN1, FLNA, ALKAL2, TNNT2, RPS19, JUND, TNRC6B, CNR1, ENTPD5, TUBB2B, PCDH19, CEP68, TRIM2, DAB2, C8A, ARID2, GTPBP2, PCDHGA2, AGRN, EPYC, LARP4B, MTA1, MT1F, OTP, HPX, ACSS2, DYNC2I1, COL12A1, XBP1, HSPD1, PIP4K2A, NEFM, PAPPA2, SC5D, NPIPB5, RHBDD1, USP7, CFB, PITX1, PCGF3, ADGRB3, RPL23A, WIPF3, MAPK8IP3, TENT5A, MACF1, CMIP, XPO5, ATP6V0E1, WIZ, EN1, CAPN6, CNN3, SFTPC, BANF1, ARRB2, TFR2, SHISA3, CROCC, NUMA1, GLI2, LRRC28, SLC4A5, DLL1, YWHAE, MLF2, PDZD4, DKK1, RNF123, AKR1D1, CCP110, COL1A1, SMOX, BHMT, ETV5, SH3BGRL3, ZNF638, LHX2, APOH, APOC3, ASTN1, GNG8, PHACTR3, CIART, HOXD4, EDIL3, UGP2, AMBN, NCALD, OSM, HOXC4, CALCOCO1, RTL8C, RIMS1, WDR1, UBE2QL1, U2SURP, MAP2, PSMF1, TNNI1, APOC1, SOAT2, UBE2I, SEZ6L2, GRIA2, TTR, TRIP10, EIF4B, CLCN7, WNT11, SCAF4, CORO2B, COL5A1, PLEC, ELAVL3, TMEM121B, BBOF1, TONSL, ABCA5, PERM1, SLIT2, POU2F2, PRSS33, GARIN4, DTX3, ACACB, SEMA3A, FGFBP3, SLC25A37, ACSL4, TSPAN32, KLK15, HOXA7, JAKMIP2, ENO2, ELMO2, DNAH3, GPR19, PAQR9, GRIK5, SPTBN4, AKR1C1, TGFBR1, ZNF618, NR2E1, SOS1, LY6E, CLMP, PRKCSH, CTSK, RPL14, UBA1, RARA, ALX3, CCND2, PCDHGA4, PPP1R11, UBR4, RUSC1, MAPRE3, VWA5B2, SLC38A4, LMNA, KEL, MT1H, SYT2, CDH18, UBXN6, IGLON5, ANAPC2, GTPBP1, MRC2, BMP1, TCF3, SETBP1, FOXC1, RPS6KL1, NT5DC2, ARG1, KLF12, EXOC4, SNAPC2, SEC22B, ALDH8A1, PAX7, RPL37A, LIPE, AKAP12, RCE1, HELZ, ALDOC, GSTM1, NOG, COPE, COX5B, NME7, CAMK2N1, NHS, ELP2, TWIST1, HOXA1, NUCB1, UGT2B4, COL2A1, NCOA2, N4BP2L2, IL40, SLC2A3, BEST1, FBN2, PCBP4, ELAVL1, SLC1A2, CARM1, HMCN1, GSTA1, HOXA10, AGO2, INHBB, SYT1, PKLR, LPA, ZNF644, CENPT, SERPINC1, NTF3, TAF9B, SLC38A9, NOTCH3, NNAT, CGB1, HPSE2, RBM14, AIMP2, CYP3A7, TGFB2, CKB, EGFR, EPG5, LRP1, MNX1, ANGPTL8, SRRM4, SYT6, SRGAP3, TBX18, KMT5A, KCNH2, OAF, SERPINB9, CBX5, PARVA, IRX1, PGGT1B, KANK2, GREM2, PODXL2, RFESD, FGFR3, SIX2, SNX27, USP33, DNAJB5, PPP1CB, HECW1, NHLH1, QSER1, SPDEF, CRYBA2, VAC14, SPTA1, HOXC9, CRYBA4, LIX1, CSGALNACT2, IGFBPL1, CNTN3, NAPA, ATXN2L, TCF7L2, FOXP2, HNRNPUL1, PLG, SERPIND1, VGLL2, CLASP1, LMTK3, NDST3, STMN2, HMGCS2, SPTBN2, PEX2, PRELP, ATP7A, TNMD, PRDM13, SEZ6L, H2AX, NKD1, DYNC1LI1, NUCKS1, ANP32E, TXN, SF3B1, DAAM1, PRR14, RECK, SHB, GNB1, CNOT1, RAP1GDS1, NFIA, OPHN1, AKT3, MYT1L, GRAMD1A, IMMP2L, ZNF277, FLRT2, PRRX1, APOC4, PDZD2, SLC2A1, RICTOR, IGH, HNRNPD, CALR, ADD2, CXCL14, STRN4, SLC17A2, RIPOR2, HHIP, AKAP6, BHLHE40, SOX5, RARG, DCX, AKR1C3, FSCN1, APOE, BLOC1S1, BRSK1, RASGRP1, CRABP1, WNT7B, IBSP, WSB1, MOSPD3, ALAS2, LAD1, NKX3-2, ARID1A, HOXA5, THSD7A, ACTL6B, MID1, PCDHGA6, SHOX2, DPF1, MGARP, MT1HL1, TLE4, UBE3B, RPL27A, SLC6A1, ATCAY, NXPH1, JAM3, KDM7A, H1-0, LILRB3, CTNND1, CAMKV, IGF2, CACNG8, HIPK2, BAMBI, PGAP1, HECTD4, MPP2, FXYD2, HIPK1, GART, CSRNP2, PFKFB3, YIF1B, GSTA4, SH3GLB2, PEA15, KDM5D, FOXG1, XPO7, ALDH1A2, AUTS2, OGA, SERPINA4, ACAP1, PTPRK, LENG8, CDX2, PCDHGB5, ITGBL1, DGAT2, GPC6, CACNG4, NCAN, NLGN1, NUP160, EFNB2, SESTD1, SHD, KCNJ6, GAD1, DMRT2, TRA2A, ASGR2, YME1L1, BAZ2A, CRYGS, NOP16, KIF21B, NKD2, KLF1, TCF4, TBX15, KHDC4, FOXF2, FURIN, SHISA7, MRPL38, NR1H4, EBF1, RBMS3, HAL, CSF3R, CELSR3, SYT11, CHD7, SQLE, ALB, PCDHGC4, COL11A1, NPRL3, PSIP1, SLC4A7, APC2, HOXD13, DYRK1B, SRSF11, ERBB4, CCNI, B3GAT1, DGKH, RANBP3, ATG2B, SERPINF2, ZIC4, GRM3, FASN, FRMD4A, APOB, PNPLA2, REC8, EBF3, KERA, INS-IGF2, SHMT2, MEGF10, BIRC5, GYPA, ONECUT2, ZSWIM6, GC, MAP6, TERF2, KCNH8, CNTROB, NPTX2, RAB2A, NAV1, OTX2, HOXB6, HCFC1, CARMIL1, AFDN, PDZRN4, SLC17A6, TRAPPC1, DMXL2, CAMK2G, ST8SIA2, RUNDC3B, IDI1, WDR62, DHCR24, WBP11, PDE4A, MRPS15, PEG10, CPT1C, HROB, ATAT1, SPSB1, BRD4, SCARF2, NT5DC4, FZD10, GYPB, LYPD6, ASPDH, SERPINA1, ADGRV1, RPS10, PCDHGB6, CS, DDX39B, GRIA3, NOX5, ADCYAP1, PHYHIPL, CERKL, MYO18A, PLPPR1, HMBS, PLEKHG5, C2orf80, RAD23B, PCSK9, SALL3, SCRN1, NEUROG2, BNC1, EFNA5, ERI3, AFF3, LGR5, AMPH, NREP, DMTN, CRIPT, ETV6, RHAG, CRYM, SEMA6A, MACROH2A2, SRGAP2, MYL10, GABRP, AKAP9, FOXO3B, CIZ1, NDUFA2, TF, NHP2, BBC3, SIM1, SNCAIP, SNRPE, RUNX1T1, B4GALNT4, TRIM29, FNBP4, ILDR2, ZNF646, UBE2J2, DICER1, GPM6A, SOX1, SERPINA7, VPS37A, LARP1, TSC2, ANGPTL2, STAT5B, FN1, SOBP, CCDC184, MT1X, ART4, DPYSL4, EBP, PAX3, ARX, FIZ1, ACAN, EPN1, PAH, HIP1R, PCDHGA12, ITIH1, PMP22, PCDHGA5, APOM, NECTIN2, MPPED2, GRIN2D, KREMEN2, HOXB2, GDAP2, IGF1R, REM2, NGF, CEPT1, CBFA2T2, TMEM163, NPR2, SERPINF1, HOXB5, BACH1, SMURF1, AMDHD1, VAPA, NPIPB3, PCDHGA7, MT2A, COL27A1, ICAM4, PPP1R15A, CRLF1, EIF4G2, MBNL2, MARCHF6, PMF1, ZNF275, HOXA13, MLXIPL, EYA1, C1QTNF3, RTN1, DDR2, TAC1, CGB3, CHST11, LSAMP, ITPRIP, DUX4, ZFHX2, GPI, ARHGDIA, CTXN1, COL6A2, FUT7, IGSF10, PTH1R, CBX4, MICAL1, SIN3B, XPO1, IK, POU3F3, SLC6A5, LOC389831, NDUFV1, NTN1, SLC29A1, ANGPTL3, PCDHGA8, CYP26A1, ORM1, RBM33, ALDOB, MSX1, ZDHHC17, ELOVL6, DHRS3, NRG1, PIGG, HBE1, MAZ, ACTR1A, SOX6, EPHB3, CLINT1, SPRED3, FMO1, PCYT1B, STAR, TTYH2, DLC1, CYP11A1, H2BC11, FGF9, HSD17B14, ABCB1, CD4, HES6, C5orf15, RAB3C, CADPS, INA, NF1, DCTN1, RAB11FIP3, LHFPL4, HOXC6, SLC2A2, TNRC6A, MAB21L2, HIC1, CNGB1, MAP1A, SMLR1, LIN28B, CELF2, PAK5, PCDHGA9, PCSK1, GAS2, CRYGD, CDH12, FGFR2, H2AC18, TRIM28, ZNF292, MTCL2, KCNC3, COL6A1, FXYD6-FXYD2, CTU2, GABBR2, CTNNA2, TM4SF5, MED12, POU3F2, ANKRD13B, SLIT1, RDH13, HIF3A, PCDHGB4, CPEB3, EIF3F, KIF1B, TMEM59L, GALNT10, SELENOP, RBFOX2, CYP19A1, SERPINA6, C11orf21, CDH11, PCIF1, UBE2B, MGA, JARID2, ELAVL4, IL1A, DTX4, NDST4, HOXC8, SLC1A5, HNRNPH1, SCAF1, PCGF1, MEX3A, GLI1, SLC6A9, LRCH1, SLC13A5, DUSP8, GRIK2, PRKAR1B, DDA1, NEUROD1, HBZ, CRIM1, ELAVL2, LOX, NDNF, CALM1, DGLUCY, SH2B2, SLC25A16, TANC1, GNG3, KCNT2, FAXC, ADAMTS19, CLDN11, TACR1, BRD3, COL1A2, ACLY, PCBP2, POU3F1, GXYLT2, PRKRA, BMPR1B, AGFG1, ONECUT3, GREB1L, ABI2, TRIM10, AMBP, NOTCH1, GRK2, COXFA4L2, NHSL1, CSTPP1, MT-ND2, VRTN, SFRP5, PNMA2, TMEM119, SLC32A1, CEP350, RFX4, USP5, CCDC124, ZER1, SLC16A7, IQGAP3, MIA, IAH1, LIPC, SETD5, FAP, KLHL29, UBAP2L, RAPGEF2, AGT, UCP2, PRICKLE1, BLVRB, XKR4, ITIH3, L3MBTL1, JUN, AGO1, SPP1, GNA13, PCDH18, TMTC1, FST, RAB3IL1, DCC, SOX4, EPB42, MDM4, UNC79, MYH3, GDAP1L1, KLF16, ITGA4, ADGRL3, HDAC9, LEF1, HRG, APLP1, MDGA1, C11orf58, HES5, NEB, PRAF2, FABP7, HS3ST3B1, RAB3A, PDE4DIP, B3GAT2, HS3ST3A1, SCML1, CRYAA, SLC20A1, REXO1, KIFAP3, LOC400499, RFTN2, HOXA11, AKR1C2, METTL9, PDK1, RBMX, TMCC1, CHST8, GSK3B, CFL1, WWP2, NMNAT2, ATXN7, LRRC4B, TEAD2, SCD, TMEM214, UBTF, H2BC5, CUX2, HGF, CRMP1, BRK1, TUBB2A, MAP1B, MYL7, HDLBP, CGB7, ATF7, DACH1, FKBP8, SCN3A, CNOT3, NENF, RHCE, HEMGN, NBAS, RBP4, POLQ, LIN7A, GTF3A, ADH4, EML4, SRSF3, HMGA1, SAMD4B, AFF2, YIPF2, AKR1E2, TCERG1, TDO2, LOXL3, BCL2L1, KIDINS220, ENOX2, EFNA3, CYP3A7-CYP3A51P, VTN, CGB5, SIGLEC8, RWDD2B, RPS11, CIMAP1B, ST18, LSM4, PPP1R17, ITGB7, HEY1, SCUBE3, FDFT1, GALNT2, KLF7, RHD, NSD3, PKD1, MRPL52, ATP9A, RPRM, ABCB4, SPTB, ZKSCAN8, PDS5B, SOX11, WNT3, AQP2, IL34, NTRK1, RAMP2, EGR1, GRB10, DLGAP4, ISL2, ADM, KDM2A, MAP3K12, CDK16, NR2F2, ARHGEF2, SATB1, ZNF358, VAV2, EN2, WNT6, LMO2, HKDC1, NIPSNAP1, IHH, VCAN, AHSP, GDF2, BBLN, PPP1R12B, SYT4, CPED1, SALL4, DMRTA2, SMC1A, ANK1, NPIPB4, DRAXIN, RIMS3, GATA4, RBM6, FEZF2, SLC7A8, PPT2, BCL7A, EEF1D, CADM1, MCL1, MSI1, RC3H2, PCDHGB3, PMEL, CNTN2, DST, RIT1, RHBDL3, VCX2, SMYD5, AP2A1, PALM, SEZ6, ADD1, TMTC2, PDLIM7, FTCD, ARHGEF10, LRRC49, FAT3, SOX9, PPFIA2, GDI1, RGS2, TPP1, ARHGEF1, SSTR2, KCNS1, POU4F2, KNG1, TCF15, NLGN3, PROC, ENAH, BAG6, A1CF, SHOX, ARNT, AFP, CUX1, DCHS1, NPEPL1

Column: Table_7.docx-1-Unnamed_0
Caption: 2474 were downregulated (Supplementary Table 9, top 20 protein coding genes are presented in **Supplementary Table 7**)  Click here for additional data file
Genes (13): ADH1B, STEAP4, HSD17B6, HLA-DRB3, BHLHE41, HLA-DPA1, ADIRF, JCHAIN, FGL2, HLA-DMA, IFI27, TRIM22, HLA-DRA
